Source: Rummagene, which extracts columns of genes from supplementary tables. Genes are given as human symbols even where the study used another organism, and not in the table's order.

Genes (1092): AASS, ABCA1, ABCA3, ABCC2, ABCC3, ABCG1, ABCG2, ABL1, ABLIM1, ABR, ACAA1, ACADL, ACADS, ACHE, ACTA1, ACTC1, ACTG2, ACTN1, ADA, ADAM19, ADAMTS1, ADCY6, ADM, ADORA1, ADORA2A, ADORA2B, ADRA2A, ADRA2C, ADRB2, AGER, AGO1, AGO2, AGPAT2, AGT, AHR, AHSG, AIFM1, AIP, AKAP13, AKT1, AKT2, ALAD, ALB, ALDH1A1, ALDH1A3, ALDH3A2, ALDH4A1, ALDOA, ALG3, ALG8, ALG9, ALOX15, ALOXE3, ALPL, AMELX, AMHR2, AMN, ANGPT1, ANGPTL4, ANOS1, APC, APLP2, APOA1, APOB, APOE, APP, AR, ARAF, AREG, ARHGAP35, ARHGEF7, ARID5B, ARNT, ASAH1, ASB1, ASL, ASPH, ASS1, ATF2, ATF3, ATF4, ATM, ATP1A1, ATP2A1, ATP2C1, ATP6AP2, ATR, ATRX, BACE1, BAD, BAG6, BAK1, BAX, BAZ1B, BCL2, BCL2L1, BCL2L11, BCL3, BCOR, BDNF, BID, BIN1, BIRC2, BIRC3, BIRC5, BLM, BMI1, BMP2, BMP4, BMP5, BMP6, BMPR2, BNIP3, BPTF, BRAF, BRCA2, BSCL2, BTRC, BUB1B, C3, CA12, CA2, CA3, CABIN1, CACNA1H, CADM1, CALCRL, CALD1, CAPN5, CARM1, CASK, CASP1, CASP2, CASP3, CASP7, CASP8, CASP9, CAST, CAT, CAV1, CAV3, CCL13, CCL2, CCN1, CCN2, CCNA2, CCNB2, CCNC, CCND1, CCND2, CCND3, CCNF, CCR2, CCR6, CCR7, CD151, CD36, CD44, CD55, CD9, CDC14B, CDC37, CDH1, CDH3, CDH5, CDK4, CDK5, CDK5R1, CDKN1A, CDKN1B, CDKN1C, CDKN2A, CEBPA, CEBPB, CEP290, CERT1, CFL1, CFL2, CFLAR, CFTR, CHD7, CHGA, CHRM1, CHRNA10, CHRNA4, CHRNE, CHST3, CHST6, CHUK, CLCN7, CLN3, CLN6, CLN8, CLPX, CLU, CNN1, CNR2, CNTF, COG7, COG8, COL18A1, COL1A1, COL1A2, COL3A1, COL4A1, COL4A3, COMT, CP, CRABP2, CRBN, CREB1, CREBBP, CRELD1, CREM, CRHR1, CRIPTO, CRYAA, CRYAB, CRYBA4, CSDE1, CSF1, CSF1R, CSF2, CSF2RB, CSNK1E, CSNK2A2, CSPG4, CSRP3, CST3, CTBP1, CTBP2, CTH, CTNNB1, CTNS, CTSB, CTSC, CTSD, CTSH, CTSL, CTSV, CUL4B, CUL7, CX3CL1, CXCL12, CXCL13, CXCL14, CXCL3, CXCL8, CXCR4, CYBA, CYCS, CYP11A1, CYP11B1, CYP19A1, CYP1A2, CYP1B1, CYP7A1, CYP8B1, CYSLTR2, DAB1, DAB2, DCT, DDIT3, DDR1, DDX17, DEAF1, DES, DGCR6, DGCR8, DHCR24, DHCR7, DHFR, DICER1, DIO2, DKC1, DKK1, DLD, DLG1, DLL4, DLX2, DNAJA3, DNMT1, DNMT3A, DNMT3B, DPP4, DRD2, DSC2, DSG2, DSP, DUSP1, DVL1, DYM, DYNC1H1, DYNC2H1, E2F1, E2F4, E2F6, EBP, ECE1, EDN1, EDN3, EDNRA, EDNRB, EFEMP2, EFNB1, EFNB2, EFNB3, EGF, EGFR, EGLN1, EGR1, EIF2AK2, EIF2B1, EIF2B4, EIF4G2, ELANE, ELN, ELOA, ELP1, EMP1, EMP2, EMP3, EMX2, EN1, ENG, ENO2, EOMES, EP300, EPAS1, EPHA2, EPHB4, ERBB2, ERBB3, ERBB4, ERCC1, ERCC2, ERCC5, ERCC6, EREG, ESR1, ESR2, ETS2, EVC, EXT1, EXT2, EZR, F10, F13A1, F2R, FABP1, FABP3, FABP5, FABP7, FADD, FANCD2, FANCG, FAS, FASLG, FBLN1, FBLN5, FBN1, FDFT1, FDPS, FECH, FERMT1, FGF1, FGF18, FGF2, FGFR1, FGFR2, FGFR4, FGG, FH, FKBP1A, FKBP1B, FKBP4, FLG, FLI1, FLNA, FLNB, FLOT2, FLT1, FLT3, FN1, FOS, FOSB, FOSL1, FOSL2, FOXA2, FOXC2, FOXF2, FOXI1, FOXO1, FOXO3, FSHB, FST, FSTL1, FURIN, FYN, FZD4, FZD5, FZD6, G6PC1, GAD1, GAL, GALT, GAP43, GAS1, GAS7, GATA2, GATA3, GATA4, GATA6, GC, GCNT2, GCNT3, GDF9, GDNF, GFAP, GFRA2, GGCX, GGT1, GH1, GHR, GHRL, GJA1, GJB6, GLA, GLI1, GLI2, GLI3, GM2A, GMNN, GNA12, GNAI2, GNAS, GNAT1, GNRH1, GNS, GPC1, GPD1, GPHN, GPX1, GPX3, GRB2, GRHPR, GRIN2A, GRIN2B, GRIN2C, GRIN3B, GRK2, GSK3B, GSN, GUSB, HADHA, HADHB, HAP1, HAS2, HAVCR1, HBB, HBEGF, HCK, HDAC1, HDAC2, HDAC4, HDAC9, HDGF, HEG1, HES1, HEXA, HGF, HHIP, HIF1A, HIF3A, HIP1, HIP1R, HIPK2, HLA-C, HLA-DQB1, HLA-DRA, HLA-DRB1, HMGCR, HMOX1, HMOX2, HNF1A, HNF4A, HOMER1, HOXA10, HOXA2, HOXA5, HOXB4, HOXC13, HRAS, HRH2, HS6ST1, HSD11B1, HSD11B2, HSD17B4, HSF1, HSP90AB1, HSP90B1, HSPA1A, HSPA1B, HSPA5, HSPB1, HSPB2, HSPB8, HTR2A, HTR3A, HTRA2, HYAL1, ICAM1, ID1, ID2, ID3, IDS, IDUA, IER3, IFNG, IFT80, IGF1, IGF1R, IGF2, IGF2R, IGFBP1, IGFBP3, IGFBP5, IHH, IKBKB, IKBKG, IL10, IL11, IL11RA, IL13, IL1A, IL1B, IL1RN, IL2RA, IL4, IL4R, IL6, IL6ST, IL7, IL7R, ILK, INHBA, INHBB, INS, INSIG1, INSM1, INSR, IRX5, ITGA2, ITGA3, ITGA4, ITGA8, ITGAV, ITGB1, ITGB3, ITGB4, JUN, JUNB, JUP, KAT2A, KIF11, KIT, KLF2, KLF4, KLF5, KLF6, KLK3, KLK7, KNG1, KRAS, KRT1, KRT10, KRT13, KRT14, KRT15, KRT16, KRT17, KRT18, KRT19, KRT2, KRT32, KRT5, KRT6A, KRT8, L1CAM, LAMA3, LAMB3, LAMC1, LAMC2, LAMP1, LBR, LCAT, LCK, LCN2, LDLR, LEP, LEPR, LGALS3, LHB, LHCGR, LIF, LIMK1, LIPA, LMNA, LRP8, LSR, LTA, LTBR, LY6E, MAF, MAGI2, MAOA, MAP1B, MAP2K1, MAP2K2, MAP2K3, MAP2K4, MAP2K6, MAP3K14, MAP3K5, MAP3K7, MAP3K8, MAPK1, MAPK14, MAPK3, MAPK7, MAPK8, MAPK8IP3, MAPK9, MAPT, MARCKS, MB, MCCC1, MCCC2, MCL1, MDK, MDM2, MECP2, MED13L, MEF2C, MEOX2, MET, MFAP2, MGAT2, MGP, MITF, MLH1, MMACHC, MMP1, MMP13, MMP14, MMP2, MMP3, MMP9, MMUT, MNAT1, MNT, MOCS2, MPV17, MSH2, MST1R, MSX1, MT1F, MTF1, MTHFD1, MTHFR, MTMR14, MYBL1, MYC, MYCN, MYH1, MYH10, MYH11, MYH3, MYH7, MYL2, MYO1E, MYO6, MYOZ2, MZF1, NAGLU, NANOG, NAPA, NCF1, NCOA2, NCOA4, NCOR1, NDUFS4, NDUFV1, NEU1, NEUROG3, NF1, NF2, NFATC4, NFIC, NFIX, NFKB1, NFKB2, NFKBIA, NGF, NID1, NIPBL, NLGN4Y, NODAL, NOP10, NOS1, NOS2, NOS3, NOTCH1, NOTCH2, NOTCH3, NOX4, NPC2, NQO1, NR0B1, NR0B2, NR1H2, NR1H3, NR1I2, NR1I3, NR2F1, NR3C1, NR3C2, NR4A1, NR4A3, NRP1, NRP2, NSD1, NT5C3A, NTF3, NTF4, NTRK1, NTRK2, NTRK3, OCA2, OCRL, OXCT1, PABPN1, PAFAH1B1, PAK3, PAK4, PARK7, PARP1, PAX3, PAX8, PBX1, PC, PCNA, PCSK5, PDE4B, PDE7B, PDE8A, PDGFA, PDGFB, PDGFRA, PDGFRB, PDPK1, PDPN, PDX1, PEA15, PECAM1, PEX1, PEX13, PEX2, PEX7, PFKM, PGA3, PGAP1, PGF, PGR, PHLDA2, PHOX2B, PIK3CA, PIK3R1, PIM1, PIN1, PITPNM1, PITX1, PKD1, PKD2, PKM, PKN2, PLAT, PLAU, PLAUR, PLEC, PLG, PLXNB2, PML, PNPLA6, POLL, POR, PORCN, POSTN, POU2F3, POU3F1, POU5F1, PPARA, PPARG, PPARGC1A, PPP1CA, PPP1R15A, PRDX2, PRKAA1, PRKAR1B, PRKAR2B, PRKCA, PRKCB, PRKCD, PRKCE, PRKCI, PRKCSH, PRKCZ, PRL, PRMT2, PRNP, PRODH, PRSS12, PRSS8, PSAP, PSEN1, PSMB9, PTCH1, PTEN, PTGER2, PTGES, PTGIR, PTGIS, PTGS2, PTK2, PTK2B, PTPN11, PTTG1, PXN, PYCARD, RAB2A, RAB3A, RAC1, RAF1, RARA, RARB, RARG, RASA1, RASSF1, RAX, RB1, RBL1, RBL2, RBP1, RBP2, RBP4, RCAN1, RECQL4, RELA, RELN, RET, RGS10, RGS16, RHOA, RING1, ROBO1, RPS19, RPS24, RPS6KA1, RPS6KA2, RTF1, RUNX3, RXRA, S100A10, S100A6, S1PR1, SAMSN1, SATB2, SCARB1, SCN1A, SCN2A, SCN9A, SCO2, SELENOP, SEMA3C, SEMA3E, SERPINA1, SERPINE1, SERPINF1, SFN, SFRP1, SFRP2, SFTPB, SFTPC, SGCB, SGSH, SH3BP2, SHBG, SHC1, SHH, SIAH1, SIN3B, SIRT1, SKI, SKP2, SLC17A5, SLC19A1, SLC1A1, SLC1A4, SLC22A12, SLC2A1, SLC2A2, SLC2A4, SLC6A4, SLC7A7, SLC7A9, SLC9A1, SLIT2, SLIT3, SMAD1, SMAD2, SMAD3, SMAD4, SMAD5, SMAD6, SMAD7, SMARCA1, SMARCA4, SMARCC1, SMARCD3, SMC1A, SMTN, SNCA, SOBP, SOCS3, SOD1, SOD2, SOS1, SOX18, SOX2, SOX4, SOX9, SP3, SPARC, SPINT1, SPP1, SPRED2, SPRR1A, SPRR1B, SPRY2, SPTA1, SPTBN1, SRC, SREBF1, SRF, SSTR3, ST14, ST8SIA4, STAR, STAT3, STAT5A, STAT6, STIL, STK11, STK25, SULF1, SULF2, SUZ12, TAC1, TAF10, TAF4, TAGLN, TBXT, TCF12, TCF15, TCF3, TCF4, TCF7L2, TCIRG1, TCTN1, TERF1, TERT, TF, TFAP2A, TFDP1, TFE3, TFEB, TGFA, TGFB1, TGFB2, TGFB3, TGFBI, TGFBR2, TGFBR3, TGM1, TH, THBS1, THRA, THRB, TIMP1, TIMP2, TIMP3, TINF2, TLE2, TLN1, TLR3, TM4SF1, TNF, TNFAIP3, TNFRSF10B, TNFRSF12A, TNFRSF1A, TNFRSF1B, TNFSF10, TNFSF11, TNNI1, TNS2, TOX, TP53, TP63, TPM1, TPM2, TPP1, TRADD, TRAF3, TRAF4, TRIB3, TRIM27, TRIM32, TSC1, TSC2, TSPAN7, TTPA, TTR, TUBA1A, TUBA1C, TUBA3C, TUBA3D, TUBA4A, TUBB, TUBB2A, TUBB3, TULP3, TXN, TXNRD1, TXNRD2, TYMP, UBA1, UBB, UBR1, UGCG, UGT1A1, UNC5B, UPF3B, VCAM1, VCAN, VCL, VDAC1, VDR, VEGFA, VEGFB, VGF, VHL, VIP, VKORC1, VTN, VWF, WASF2, WASL, WNT1, WNT10A, WNT11, WNT2, WNT2B, WNT3, WNT3A, WNT4, WNT5A, WNT5B, WNT6, WNT9A, WNT9B, WRN, WT1, WWP1, XBP1, XDH, XPA, XRCC2, YBX3, YWHAE, ZEB1, ZEB2
Column: ehp.1205659.s003.xlsx-Sheet1-Unnamed_1
Caption: Click here for additional data file

Paper: PMC3616967
